Source: Rummagene, which extracts columns of genes from supplementary tables. Genes are given as human symbols even where the study used another organism, and not in the table's order.

Genes (8): ASPM, NCAPH, UBE2C, SPP1, COL5A2, THBS2, COL1A1, TPX2
Column: ACP2025-5106674.nxml-Table_1-Gene

Paper: PMC11991771
